Paper: PMC11087110
Gene lists read by software from the paper's tables and supplementary files (Rummagene). Names were converted to human gene symbols, whatever the organism studied; row order is not kept.

Column: aging-16-205732-s001.pdf-0-MERTK
Genes (21): ADAM9, HAVCR1, ABCA1, FN1, SCARB1, CD300LF, CD274, CD47, TIMD4, GAS6, PHACTR1, AXL, ITGB5, RHOA, PLAUR, KNG1, TYRO3, PLG, PROS1, HMGB1, SIRT1

Column: aging-16-205732-s001.pdf-0-MEG8
Genes (17): UCP2, TLR9, NRP2, ITGAV, IL6, PPARG, TGFB1, APOE, CALR, MBL2, IGF2R, ITGB3, MFGE8, ACKR2, TGFB3, NCF1, TREM2

Column: aging-16-205732-s001.pdf-0-NFE2L2
Genes (24): TLR3, IL1B, FGL2, CLU, GAPDH, NTN1, IL1RN, SIAH2, SFTPD, EGLN3, LGALS3, UBE2D3, IL6R, ALOX15B, PTPN6, IRF3, ALDH2, CD5L, CRK, LGR6, TNFSF13B, FPR3, NRF1, ID3

Column: aging-16-205732-s001.pdf-0-CD14
Genes (20): RAB17, IL33, NLRP3, ABCG1, SCARF1, ANXA1, FPR2, WDFY3, EDIL3, SERPINA1, SIRT6, TGM2, DYNLT1, MPO, MSR1, S1PR5, VTN, ABCC11, GABARAP, PLCG1

Column: aging-16-205732-s001.pdf-0-PLGRKT
Genes (13): XRCC4, ANXA2, CASP3, ELANE, C3, MTOR, GATA2, SIRPA, CASP1, ALOX12, IFNB1, XKR4, QPCTL
